Paper: PMC8038526
Gene lists read by software from the paper's tables and supplementary files (Rummagene). Names were converted to human gene symbols, whatever the organism studied; row order is not kept.

Column: jbr-35-2-135.nxml--Nucleases
Caption: **Table 1**  Summary of genetically modified rabbits using engineered nucleasesZFNAPOCIIIAPOECETPTALENsRAG2FAHCRISPR/ Cas9DMDANO5aA-CrystallinGJA8LDLRCD36RYR2MSTNSRYPHEXLMNAWRNTYRATP7BFOXN1PRKDCRAG1IL2RGTIKI1ALBFUT1FUT2SEC1APOA1Base editor
Genes (27): ALB, ANO5, APOA1, APOC3, APOE, ATP7B, CD36, CETP, DMD, FAH, FOXN1, FUT1, FUT2, GJA8, IL2RG, LDLR, LMNA, MSTN, PHEX, PRKDC, RAG1, RAG2, RYR2, SRY, TRABD2A, TYR, WRN
